Paper: PMC12767802
Gene lists read by software from the paper's tables and supplementary files (Rummagene). Names were converted to human gene symbols, whatever the organism studied; row order is not kept.

Column: main.nxml-Table_1-Target_genes
Genes (8): GPX4, GPX3, ACSL1, PTGS2, SLC7A11, IL6, ACSL4, SQSTM1
